Paper: PMC13669344 (part 5 of 11)
Gene lists read by software from the paper's tables and supplementary files (Rummagene). Names were converted to human gene symbols, whatever the organism studied; row order is not kept.

Column: 41467_2026_76814_MOESM3_ESM.xlsx-A-PTB_scRNA_seq_signature_gen-Unnamed_8
Genes (2279): AATF, ABCB10, ABCD2, ABCF1, ABHD10, ABHD3, ABRACL, ACADM, ACAP1, ACAT2, ACD, ACLY, ACO2, ACOT7, ACTB, ACTG1, ACTL6A, ACTR2, ACTR3, ACTR6, ACY3, ACYP1, ADA, ADAM19, ADD3, ADGRG5, ADORA2A, ADRM1, ADSL, AFG2A, AFG3L2, AFTPH, AGAP2, AGMAT, AGPAT5, AGPS, AHCY, AHSA1, AICDA, AIFM1, AIMP2, AIP, AKIRIN2, AKNA, ALDH16A1, ALDH18A1, ALG3, ALG5, ALG6, ALG9, ALOX5AP, ALYREF, ANAPC11, ANAPC15, ANAPC5, ANKRD33B, ANLN, ANP32A, ANP32B, ANP32E, ANXA5, ANXA6, AP1B1, AP1M1, AP2A1, AP2S1, AP3D1, APBB1IP, APEX2, API5, APOBEC3B, APOBEC3C, APOBEC3D, APOBEC3G, APOBEC3H, APOBR, ARF1, ARF5, ARF6, ARFGAP3, ARHGAP11A, ARHGAP11B, ARHGAP15, ARHGAP19, ARHGAP30, ARHGAP33, ARHGAP45, ARHGDIA, ARHGDIB, ARHGEF39, ARHGEF6, ARID1A, ARID2, ARID3A, ARID3B, ARL6IP1, ARL6IP4, ARL6IP6, ARMC1, ARMC6, ARPC1B, ARPC2, ARPC3, ARPC4, ARPC5, ARPC5L, ARPP19, ASCC2, ASF1A, ASF1B, ASH2L, ASPM, ASXL1, ATAD2, ATAD5, ATF4, ATG3, ATIC, ATP23, ATP2A3, ATP5F1A, ATP5F1B, ATP5F1C, ATP5F1D, ATP5F1E, ATP5IF1, ATP5MC1, ATP5MC2, ATP5MC3, ATP5ME, ATP5MF, ATP5MG, ATP5PB, ATP5PD, ATP6V0B, ATP6V0E2, ATP8B3, ATPAF1, ATRIP, ATXN2L, AUNIP, AUP1, AURKA, AURKAIP1, AURKB, AZIN1, B2M, B3GAT1, B4GALT3, BABAM1, BACC1, BACH2, BAG6, BAK1, BANF1, BAP1, BARD1, BASP1, BATF, BATF3, BAX, BAZ1B, BCAS4, BCCIP, BCL11B, BCL2L12, BCOR, BDH1, BICDL1, BID, BIK, BIN2, BIRC5, BLM, BLMH, BLOC1S1, BLOC1S6, BNIP2, BOLA3, BORA, BRAT1, BRCA1, BRCA2, BRCC3, BRD7, BRD8, BRI3BP, BRIP1, BRMS1, BTLA, BUB1, BUB1B, BUB3, BUD13, BUD31, BYSL, BZW1, BZW2, C12orf75, C16orf54, C16orf95, C17orf75, C18orf54, C1QBP, C1orf35, C21orf58, C21orf91, C2orf69, C4orf46, C5orf34, C9orf40, CAB39, CABLES2, CAD, CALM2, CALM3, CALR, CAMK4, CAND1, CANX, CAP1, CAPN15, CAPRIN1, CAPZA1, CAPZB, CARD11, CARHSP1, CARMIL2, CASP2, CASP3, CASP8AP2, CBFB, CBL, CBX3, CBX5, CBX6, CCAR2, CCDC117, CCDC124, CCDC138, CCDC14, CCDC15, CCDC150, CCDC167, CCDC18, CCDC28B, CCDC34, CCDC69, CCDC82, CCDC88C, CCL22, CCM2, CCNA2, CCNB1, CCNB2, CCNC, CCND2, CCNE1, CCNE2, CCNF, CCNG2, CCP110, CCR2, CCR4, CCR5, CCR8, CCSAP, CCT2, CCT3, CCT4, CCT6A, CCT8, CD180, CD19, CD2, CD22, CD226, CD247, CD27, CD28, CD2BP2, CD320, CD38, CD3D, CD3E, CD3G, CD40LG, CD48, CD5, CD52, CD53, CD6, CD70, CD79A, CD79B, CD96, CD99, CDC123, CDC20, CDC23, CDC25A, CDC25B, CDC25C, CDC27, CDC42SE2, CDC45, CDC6, CDC7, CDCA2, CDCA3, CDCA4, CDCA5, CDCA7, CDCA7L, CDCA8, CDK1, CDK2, CDK2AP2, CDK4, CDK5RAP2, CDK6, CDKN2A, CDKN2C, CDKN2D, CDKN3, CDT1, CDV3, CENPA, CENPB, CENPE, CENPF, CENPH, CENPI, CENPK, CENPL, CENPM, CENPN, CENPO, CENPP, CENPQ, CENPS, CENPU, CENPW, CENPX, CEP128, CEP131, CEP135, CEP152, CEP192, CEP295, CEP350, CEP55, CEP57, CEP72, CEP76, CEP78, CEP85, CEP85L, CEP97, CERK, CFAP20, CFL1, CGAS, CHAC2, CHAF1A, CHAF1B, CHAMP1, CHCHD1, CHCHD2, CHCHD3, CHCHD7, CHD4, CHD8, CHEK1, CHEK2, CHMP1A, CHRAC1, CHST2, CHTF18, CHTOP, CHUK, CIAO2B, CIDEB, CIP2A, CISD2, CIT, CKAP2, CKAP2L, CKAP5, CKLF, CKS1B, CKS2, CLEC2D, CLEC9A, CLIC1, CLN6, CLNK, CLPP, CLPTM1L, CLSPN, CMAS, CMC2, CMC4, CNN2, CNOT11, CNOT9, CNP, CNPPD1, CNTRL, CNTROB, COA3, COA4, COMMD1, COMMD3, COMMD8, COPB1, COPE, COPS3, COPS5, COPS6, COPS9, COPZ1, COQ5, CORO1A, COTL1, COX16, COX17, COX4I1, COX6A1, COX6B1, COX6C, COX7A2, COX7C, COX8A, COXFA4, CPAP, CPNE5, CPSF2, CPSF3, CR2, CRELD2, CRIP1, CRKL, CRYBG1, CSE1L, CSK, CSNK2B, CST7, CSTF2T, CTCF, CTDSPL2, CTLA4, CTPS1, CUL3, CWC15, CXCL13, CXCR3, CXCR5, CXCR6, CYB561A3, CYB5B, CYBA, CYBC1, CYC1, CYCS, CYFIP2, CYLD, CYREN, DAD1, DAPP1, DARS2, DAXX, DAZAP1, DBF4, DBF4B, DCAF11, DCAF12, DCAF13, DCAF15, DCAF16, DCAF7, DCK, DCLRE1A, DCLRE1C, DCP2, DCPS, DCTN3, DCTPP1, DDA1, DDB2, DDIAS, DDOST, DDX1, DDX11, DDX20, DDX21, DDX23, DDX39A, DDX46, DDX49, DDX54, DECR1, DEF6, DEK, DENND1B, DENND1C, DENR, DEPDC1, DEPDC1B, DEPDC5, DERL1, DERL3, DGUOK, DHFR, DHX15, DHX9, DIAPH1, DIAPH3, DIDO1, DIMT1, DKC1, DLAT, DLGAP5, DMC1, DNA2, DNAJA1, DNAJA3, DNAJB1, DNAJB11, DNAJC15, DNAJC21, DNAJC8, DNAJC9, DNMT1, DNMT3B, DNTTIP1, DOCK10, DOCK2, DOCK8, DOHH, DONSON, DOT1L, DPAGT1, DPF3, DPM1, DPM2, DPP4, DR1, DRAP1, DSCC1, DSN1, DTL, DTX1, DTYMK, DUSP12, DUSP4, DUT, DYNC1LI1, DYNLL1, E2F1, E2F2, E2F3, E2F4, E2F7, E2F8, EAF2, EBNA1BP2, EBP, ECH1, ECI1, ECT2, EDEM1, EED, EEF1AKMT2, EEF1B2, EFCAB11, EFHD2, EFL1, EFTUD2, EHBP1L1, EHD1, EHMT2, EID1, EIF1AY, EIF2A, EIF2AK1, EIF2B1, EIF2S1, EIF3A, EIF3B, EIF3H, EIF3J, EIF3L, EIF3M, EIF4A1, EIF4A3, EIF4E, EIF4EBP1, EIF4EBP2, EIF4G2, EIF4H, EIF5B, EIF6, EIPR1, ELAC2, ELAVL1, ELF1, ELL3, ELMO1, ELOC, ELOVL4, ELOVL5, ELP3, ELP5, ELP6, EMB, EMC4, EMC6, EMC7, EMC9, EMD, EME1, EML6, EMP3, ENO1, ENOPH1, ENPP1, ENSA, ENY2, EOMES, EPOP, ERAP1, ERCC6L, ERGIC2, ERH, ERI1, ERI2, ERLEC1, ERO1A, ERP29, ESCO2, ESPL1, ESYT1, ETFB, ETS1, EVI2B, EWSR1, EXO1, EXO5, EXOC5, EXOSC10, EXOSC2, EXOSC3, EXOSC8, EXOSC9, EZH2, EZR, FAABTP, FAAP24, FAF1, FAM107B, FAM110A, FAM111A, FAM111B, FAM120A, FAM174C, FAM24B, FAM32A, FAM3C, FAM50B, FAM76B, FAM78A, FANCA, FANCB, FANCD2, FANCE, FANCG, FANCI, FANCM, FARSA, FARSB, FASLG, FBL, FBXO22, FBXO41, FBXO43, FBXO46, FBXO48, FBXO5, FCAMR, FCHO1, FCHSD1, FCRL4, FCRL5, FCRLA, FDCSP, FDFT1, FDPS, FEN1, FERMT3, FH, FIBP, FIGNL1, FIRRM, FKBP11, FKBP3, FKBP5, FLII, FLNA, FLT3, FMNL1, FN3KRP, FNBP1, FOXM1, FOXRED1, FRG1, FSD1, FTSJ1, FUS, FUT8, FXYD5, FYN, FZR1, G2E3, GABPA, GABPB1, GADD45GIP1, GALM, GAMT, GAR1, GART, GATA3, GCSAM, GDI2, GEMIN6, GEN1, GET3, GFER, GFI1, GGCT, GGH, GHITM, GINS1, GINS2, GINS3, GINS4, GIT1, GLB1L3, GLE1, GLRX, GLRX3, GLRX5, GLUD1, GLYCTK, GMCL1, GMDS, GMEB1, GMEB2, GMFG, GMNN, GMPPB, GMPS, GNAI2, GNAI3, GNB1, GNB1L, GNB2, GNG2, GNG4, GNGT2, GNL3, GNL3L, GNPAT, GOLPH3, GOLT1B, GOT1, GOT2, GPAA1, GPAT2, GPAT4, GPATCH4, GPN3, GPR174, GPR18, GPR19, GPR45, GPRIN3, GPSM2, GPSM3, GRAMD1B, GRAP2, GRB2, GRHPR, GRK2, GRK6, GRSF1, GSTCD, GTF2A1, GTF2A2, GTF2E1, GTF3A, GTF3C5, GTF3C6, GTPBP4, GTSE1, GTSF1, GUSB, GYPC, GZMA, GZMB, GZMH, GZMK, HACD4, HACL2, HADH, HADHA, HASPIN, HAT1, HAUS1, HAUS2, HAUS3, HAUS5, HAUS6, HAUS8, HAX1, HBS1L, HCFC1, HCLS1, HDAC1, HDAC2, HDAC9, HDGF, HDIP1, HEATR1, HELLS, HENMT1, HGH1, HIGD2A, HINT1, HINT2, HIRIP3, HJURP, HLTF, HM13, HMBS, HMCES, HMGA1, HMGB2, HMGB3, HMGCR, HMGN1, HMGN4, HMGXB4, HMMR, HNRNPA0, HNRNPA2B1, HNRNPA3, HNRNPC, HNRNPD, HNRNPF, HNRNPH3, HNRNPK, HNRNPL, HNRNPLL, HNRNPM, HNRNPR, HNRNPU, HNRNPUL1, HNRNPUL2, HP1BP3, HPRT1, HSD17B10, HSH2D, HSP90AA1, HSP90AB1, HSP90B1, HSPA13, HSPA14, HSPA8, HSPA9, HSPD1, HSPE1, HSPH1, HTATSF1, HTRA2, HUWE1, HYLS1, HYOU1, IAH1, ICAM3, ICMT, ICOS, ID2, IDH2, IDH3A, IDH3B, IDH3G, IER5, IFI16, IFI27L1, IFNAR2, IFNG, IKZF1, IKZF3, IL12RB1, IL12RB2, IL21R, IL23A, IL23R, IL26, IL2RB, IL2RG, IL32, IL37, ILF2, ILF3, IMMT, IMP3, IMP4, IMPDH2, INCENP, INIP, INO80E, INSL3, INTS13, INTS7, IPCEF1, IPO9, IQGAP3, IRAK1, IRF4, ISG20, ISG20L2, ISL2, ISOC2, ITGA4, ITGAL, ITGB1BP1, ITGB1BP2, ITGB3BP, ITGB7, ITK, ITM2A, ITM2C, ITPRIPL1, JAK3, JOSD1, JPT1, JPT2, JTB, KATNA1, KATNAL1, KBTBD2, KBTBD8, KCMF1, KCNA3, KCNAB2, KCNK12, KCNK6, KCNN4, KCNQ5, KCTD20, KCTD9, KDM1A, KDM2B, KHDC1, KHDRBS1, KHSRP, KIAA2013, KIF11, KIF14, KIF15, KIF18A, KIF18B, KIF20A, KIF20B, KIF21A, KIF21B, KIF22, KIF23, KIF24, KIF2A, KIF2C, KIF4A, KIFC1, KLF12, KLHDC4, KMT5A, KNL1, KNSTRN, KNTC1, KPNA2, KPNA3, KPNB1, KRAS, KRI1, KRTCAP2, L3MBTL2, LAG3, LAGE3, LAMTOR4, LAMTOR5, LANCL2, LAPTM5, LARS2, LAS1L, LASP1, LAT, LAT2, LAX1, LBR, LCK, LCP1, LDHB, LEO1, LGALS1, LIG1, LIMD2, LIME1, LIN54, LIN9, LIPE, LLPH, LMAN1, LMAN2, LMNB1, LMNB2, LNPEP, LNPK, LPXN, LRIF1, LRP8, LRPPRC, LRR1, LRRC14, LRRC20, LRRC40, LRRC45, LRRC59, LRRC8C, LRRCC1, LRRFIP1, LRWD1, LSM1, LSM14A, LSM2, LSM3, LSM4, LSM5, LSM6, LSM7, LSM8, LSP1, LTA, LTB, LTV1, LUC7L2, LY75, LYAR, LYRM4, LZIC, M6PR, MAD2L1, MAD2L1BP, MAD2L2, MAGOH, MAGOHB, MAK16, MALSU1, MALT1, MAN1A1, MAN2A1, MANF, MAP2K1, MAP2K2, MAP4K1, MAP4K2, MAP4K4, MAPK1IP1L, MAPKAPK2, MAPRE1, MASTL, MAT2A, MAZ, MBD2, MBD3, MBD4, MBNL1, MBNL3, MCF2L2, MCM10, MCM2, MCM3, MCM4, MCM5, MCM6, MCM7, MCM8, MCMBP, MCOLN2, MCRS1, MCTS1, MCUB, MDC1, MDH1, MDM2, ME2, MEA1, MED14, MED24, MED30, MED4, MED7, MEF2B, MELK, MESD, METTL4, MFF, MFNG, MFSD6, MGAT2, MGME1, MICAL3, MICB, MICOS10, MIF, MIF4GD, MIS12, MIS18A, MIS18BP1, MIXL1, MKI67, MLEC, MLH1, MMADHC, MMS22L, MND1, MOB1A, MOB3A, MPC1, MPC2, MPHOSPH9, MRE11, MRGBP, MRM2, MRTFA, MRTO4, MS4A1, MSH2, MSH5, MSH6, MSI2, MSL2, MSN, MT-ATP6, MT-CO2, MT-CO3, MT-CYB, MT-ND4, MT-ND4L, MT-ND6, MTA2, MTBP, MTCH2, MTDH, MTF2, MTFP1, MTFR2, MTHFD1, MTHFD2, MTMR14, MTMR4, MTOR, MTPN, MTREX, MUTYH, MXD3, MYB, MYBL1, MYBL2, MYCBP, MYCL, MYDGF, MYEF2, MYEOV, MYH9, MYL6, MYO19, MYO1G, MZB1, MZT1, NAA15, NAA38, NAA50, NABP2, NACC1, NAGA, NANS, NAP1L4, NASP, NAT10, NBEAL2, NCAPD2, NCAPD3, NCAPG, NCAPG2, NCAPH, NCAPH2, NCBP1, NCBP2, NCOA5, NCR3, NDC1, NDC80, NDE1, NDOR1, NDUFA1, NDUFA11, NDUFA13, NDUFA2, NDUFA3, NDUFA6, NDUFA7, NDUFA8, NDUFA9, NDUFAB1, NDUFAF8, NDUFB1, NDUFB10, NDUFB11, NDUFB2, NDUFB6, NDUFB7, NDUFB8, NDUFB9, NDUFC1, NDUFC2, NDUFS3, NDUFS5, NDUFS6, NDUFS7, NDUFS8, NDUFV1, NDUFV2, NEDD1, NEIL3, NEK2, NELFA, NELFCD, NEMP1, NEMP2, NET1, NETO2, NF2, NFATC2, NFATC2IP, NFATC3, NFKB1, NHP2, NIBAN1, NIF3L1, NIFK, NIP7, NIPA1, NKG7, NKRF, NLE1, NLRC3, NME1, NME2, NMI, NNT, NOLC1, NONO, NOP14, NOP16, NOP56, NOP58, NPM3, NR2C2AP, NRAS, NRDC, NRF1, NRM, NSD2, NSF, NSG1, NSL1, NSMCE1, NT5DC2, NTMT1, NTRK2, NUBP2, NUCB2, NUCKS1, NUCLEOLIN, NUDC, NUDCD2, NUDT1, NUDT15, NUDT2, NUDT21, NUDT5, NUF2, NUGGC, NUP107, NUP153, NUP155, NUP160, NUP188, NUP205, NUP210, NUP37, NUP43, NUP50, NUP54, NUP62, NUP85, NUP88, NUP93, NUS1, NUSAP1, NUTF2, NVL, NXPE3, NXT1, OASL, OAZ1, OBI1, OCIAD2, ODC1, ODF2, OGG1, OIP5, OPA1, ORAI1, ORAI2, ORC1, ORC6, ORMDL2, ORMDL3, OST4, OSTC, OSTF1, OTULIN, OXCT1, OXNAD1, P2RX5, P2RY10, P2RY8, PA2G4, PAFAH1B3, PAG1, PAGR1, PAICS, PAK1, PAK2, PAQR4, PARD6A, PARP1, PARP2, PARPBP, PASK, PAX5, PAXX, PBK, PBRM1, PCBP1, PCF11, PCLAF, PCMT1, PCNA, PCNT, PDCD1, PDCD11, PDCD5, PDE12, PDE7A, PDHA1, PDIA4, PDIA6, PDK1, PDS5A, PDS5B, PDSS1, PDXP, PDZD11, PELP1, PET100, PFAS, PFDN2, PFDN6, PFKP, PFN1, PGAM1, PGAM5, PGAP2, PGK1, PGP, PHAX, PHB2, PHF19, PHF5A, PHGDH, PHIP, PHTF1, PHTF2, PI4K2B, PIF1, PIGB, PIGK, PIGU, PIGX, PIH1D1, PIK3CD, PIK3CG, PIM1, PIM2, PIMREG, PIN1, PIP4K2A, PITPNM1, PKM, PKMYT1, PKN1, PLAA, PLCG2, PLCL2, PLEKHA2, PLEKHF1, PLEKHF2, PLEKHG2, PLGRKT, PLK1, PLK4, PLP2, PM20D2, PMAIP1, PMPCA, PMVK, PNN, PNP, PNRC2, POC1A, POLA1, POLA2, POLD1, POLD2, POLD3, POLDIP2, POLE, POLE2, POLE3, POLH, POLQ, POLR2B, POLR2D, POLR2G, POLR2K, POLR3K, POMP, POP1, POP4, POP5, POP7, POU2AF1, POU2F1, POU2F2, PPA1, PPAT, PPCDC, PPHLN1, PPIA, PPIB, PPIF, PPIH, PPIL1, PPM1G, PPP1CA, PPP1CC, PPP1R15B, PPP1R16B, PPP1R18, PPP1R35, PPP1R7, PPP1R8, PPP2CA, PPP2R1B, PPP2R2A, PPP2R3B, PPP2R3C, PPP2R5D, PPP3CB, PPP3R1, PPP4C, PPP4R3A, PPP4R3B, PPP5C, PPP6C, PPP6R1, PPP6R3, PQBP1, PRADC1, PRC1, PRCC, PRDM1, PRDM8, PRDX1, PRDX2, PRDX3, PRDX4, PREB, PRELID3B, PRF1, PRIM1, PRIM2, PRKACB, PRKAG1, PRKCB, PRKCH, PRKCQ, PRKD2, PRKDC, PRMT1, PROSER1, PRPF19, PRPF38A, PRPF4, PRPF40A, PRPF8, PRPS1, PRPS2, PRR11, PSAT1, PSIP1, PSMA1, PSMA2, PSMA3, PSMA4, PSMA5, PSMA7, PSMB1, PSMB10, PSMB2, PSMB3, PSMB4, PSMB6, PSMB8, PSMB9, PSMC2, PSMC3, PSMC3IP, PSMC4, PSMC5, PSMC6, PSMD1, PSMD10, PSMD11, PSMD12, PSMD13, PSMD14, PSMD2, PSMD3, PSMD4, PSMD6, PSMD7, PSMD9, PSME1, PSME2, PSMG1, PSMG2, PSMG3, PSRC1, PSTPIP1, PTBP1, PTBP3, PTDSS1, PTPN22, PTPN7, PTPRC, PTTG1, PUF60, PUM2, PURB, PUS7L, PWP1, PXMP2, PYCR2, QRICH1, QTGAL, R3HDM1, RAB1B, RAB27A, RAB29, RAB33A, RAB35, RAB5IF, RAB8A, RAB8B, RABAC1, RABIF, RABL3, RABL6, RAC2, RAD17, RAD18, RAD21, RAD23A, RAD23B, RAD51, RAD51AP1, RAD51C, RAD51D, RAD54B, RAD54L, RAD9A, RALGPS2, RALY, RANBP3, RANBP9, RANGAP1, RANGRF, RAP1A, RAP1GDS1, RAPGEF1, RAPGEF6, RASA2, RASAL3, RASGRP1, RASGRP3, RASSF1, RASSF2, RASSF5, RAVER1, RBBP4, RBBP5, RBBP7, RBBP8, RBL1, RBM14, RBM15, RBM17, RBM3, RBM38, RBMX, RBX1, RCC1, RCC2, RCCD1, RCE1, RCSD1, RDM1, RECQL, RECQL4, REEP4, RER1, RESF1, REXO5, RFC2, RFC3, RFC4, RFC5, RFTN1, RFWD3, RGS10, RGS13, RGS19, RHEBL1, RHNO1, RHOA, RHOF, RHOG, RHOH, RINL, RMI1, RMI2, RMP64, RNASEH2A, RNASEH2C, RNF126, RNF157, RNF167, RNF26, RNF4, RNF5, RNF8, RNFT2, RNPEPL1, RNPS1, ROMO1, RPA1, RPA2, RPA3, RPAP3, RPF2, RPIA, RPN1, RPN2, RRM1, RRM2, RRP1, RRP1B, RRP36, RRP7A, RRS1, RSRC2, RTCA, RTF2, RTP5, RTRAF, RUNX2, RUNX3, RUVBL1, RUVBL2, S100A4, S100B, S1PR4, SAAL1, SAC3D1, SACK1D, SAE1, SAFB, SAMD1, SAP18, SAP30, SAPCD1, SAPCD2, SAR1B, SASH3, SASS6, SAXO6, SBF1, SCAF4, SCLT1, SCNM1, SCRIB, SDF2L1, SDHAF3, SDHB, SEC11A, SEC11C, SEC13, SEC14L1, SEC23B, SEC24A, SEC61A1, SEC61A2, SEC61B, SEC61G, SEL1L3, SELENOH, SELENOI, SELENOK, SELENOT, SELL, SELPLG, SEM1, SEMA4D, SENP1, SEPHS1, SEPTIN1, SEPTIN6, SEPTIN7, SEPTIN9, SERBP1, SERF2, SET, SF3A2, SF3B2, SF3B3, SF3B4, SF3B5, SFI1, SFMBT1, SFPQ, SFXN1, SFXN4, SGO1, SGO2, SH2B2, SH2D1A, SH2D2A, SH3BGRL3, SH3BP1, SH3KBP1, SHCBP1, SHKBP1, SHLD1, SHMT1, SHMT2, SIAH2, SIN3A, SIRPG, SIRT6, SIT1, SIVA1, SKA1, SKA3, SKAP1, SKP2, SLA, SLA2, SLAMF1, SLAMF6, SLBP, SLC16A1, SLC1A4, SLC1A5, SLC20A1, SLC23A1, SLC25A10, SLC25A11, SLC25A15, SLC25A19, SLC25A39, SLC25A40, SLC25A5, SLC27A2, SLC2A4RG, SLC35B1, SLC35F2, SLC38A1, SLC38A10, SLC38A5, SLC71A2, SLC7A1, SLC7A5, SLCO4A1, SLF1, SLF2, SLFN12L, SLFN13, SLIT1, SLX4, SMARCB1, SMARCC1, SMARCD1, SMARCD2, SMARCE1, SMC1A, SMC2, SMC3, SMC4, SMC6, SMCHD1, SMDT1, SMIM20, SMOX, SMPD4, SMS, SNRNP200, SNRNP25, SNRNP27, SNRNP40, SNRPA, SNRPA1, SNRPB, SNRPB2, SNRPC, SNRPD1, SNRPD2, SNRPE, SNRPG, SNU13, SNUPN, SNX11, SNX20, SNX5, SOCS4, SP140, SP2, SP4, SPAG5, SPC24, SPC25, SPCS1, SPCS3, SPDL1, SPIB, SPIN4, SPINDOC, SPINK2, SPN, SPNS3, SPTY2D1, SRA1, SRBD1, SRI, SRM, SRP19, SRP54, SRP68, SRP72, SRP9, SRPK1, SRPRA, SRPRB, SRRT, SRSF1, SRSF2, SRSF3, SRSF4, SRSF7, SRSF9, SS18L2, SSNA1, SSR1, SSR2, SSR3, SSR4, SSRP1, ST6GAL1, STAG1, STAG2, STAMBPL1, STIL, STIM1, STK11, STK17A, STK17B, STK24, STK26, STK39, STMN1, STOML2, STRAP, STRBP, STRIP2, STRN, STT3A, STT3B, SUB1, SUCLG1, SUGP2, SUMO2, SUN2, SUPT16H, SURF4, SUSD3, SUV39H1, SUV39H2, SUZ12, SYNE2, SYNE3, TACC3, TACO1, TADA2A, TADA3, TAF10, TAF15, TAF5, TALDO1, TAP1, TAP2, TATDN2, TBC1D10B, TBC1D10C, TBC1D31, TBCB, TBK1, TBL1XR1, TCERG1, TCF19, TCF3, TCL1A, TCOF1, TCP1, TDG, TDP1, TDP2, TEDC1, TEDC2, TELO2, TENT5C, TERF2, TERT, TESC, TESMIN, TESPA1, TEX30, TFAM, TFB1M, TFDP1, THEMIS, THOC7, THOP1, THRAP3, THUMPD3, TICRR, TIFA, TIGIT, TIMD4, TIMELESS, TIMM10, TIMM13, TIMM17A, TIMM23, TIMM8A, TIMM8B, TIPE1, TIPIN, TIPRL, TK1, TLK1, TLR10, TM9SF3, TMA16, TMA7, TMED5, TMED8, TMED9, TMEM106C, TMEM107, TMEM109, TMEM11, TMEM126A, TMEM131L, TMEM14A, TMEM156, TMEM160, TMEM183A, TMEM208, TMEM209, TMEM214, TMEM223, TMEM256, TMEM258, TMEM39B, TMEM50A, TMEM71, TMEM86B, TMEM97, TMPO, TMSB10, TMSB4X, TMUB1, TMX1, TMX2, TNFAIP8, TNFRSF17, TNFRSF18, TNFRSF25, TNFRSF8, TNFRSF9, TNPO2, TNPO3, TOE1, TOMM22, TOMM5, TONSL, TOP1, TOP2A, TOP2B, TOP3A, TOP6BL, TOPBP1, TOR3A, TOX, TOX2, TP53, TP73, TPD52, TPGS2, TPM4, TPR, TPRKB, TPX2, TRA2B, TRABD, TRAF1, TRAF2, TRAF3IP3, TRAIP, TRAM1, TRAM2, TRAP1, TRAPPC1, TRAPPC3, TRAPPC4, TRAT1, TREML2, TRERF1, TRIM26, TRIM28, TRIM59, TRIP13, TRIR, TRMT6, TRNAU1AP, TROAP, TSLIG3B, TSN, TSPAN33, TSPOAP1, TSR1, TSR3, TTC1, TTC16, TTC39C, TTC7A, TTF1, TTF2, TTI1, TTK, TTL, TTLL12, TUBA1B, TUBA1C, TUBA4A, TUBB, TUBB2B, TUBB4B, TUBG1, TUBGCP3, TUFM, TWF2, TWNK, TXN2, TXNDC12, TXNDC15, TXNDC17, TXNDC5, TXNL1, TXNL4A, TXNRD1, TYMS, U2AF2, U2SURP, UBA2, UBA5, UBA52, UBA6, UBALD2, UBAP2, UBASH3A, UBB, UBE2A, UBE2C, UBE2D2, UBE2G1, UBE2I, UBE2J1, UBE2J2, UBE2L3, UBE2M, UBE2N, UBE2O, UBE2T, UBL5, UBL7, UBLCP1, UBR5, UBR7, UBTF, UCHL5, UCK2, UCP2, UFC1, UFD1, UGGT1, UHMK1, UHRF1, UMPS, UPF2, UQCC2, UQCC3, UQCR10, UQCRB, UQCRC1, UQCRFS1, UQCRQ, USP1, USP10, USP14, USP39, USP42, USP48, USP5, USP7, UTP18, UXT, VAMP1, VANGL1, VASP, VAV1, VBP1, VDAC1, VDAC2, VDAC3, VHL, VMA21, VOPP1, VPREB3, VPS25, VRK1, VTA1, WAPL, WAS, WDFY4, WDHD1, WDR1, WDR18, WDR33, WDR43, WDR54, WDR62, WDR76, WDR77, WDR82, WDR90, WEE1, WIPF1, WRAP53, XBP1, XCR1, XPO1, XPO4, XPO5, XPO6, XRCC1, XRCC2, XRCC3, XRCC4, XRCC5, XRCC6, XTBD1, YAF2, YBX1, YDJC, YEATS2, YEATS4, YIF1B, YKT6, YWHAB, YWHAQ, YWHAZ, ZAP70, ZBED2, ZBED4, ZBTB2, ZBTB32, ZC3H12D, ZC3H15, ZC3H18, ZC3H4, ZCCHC8, ZCCHC9, ZCRB1, ZDHHC12, ZDHHC13, ZDHHC18, ZFP91, ZGRF1, ZMPSTE24, ZNF101, ZNF107, ZNF142, ZNF22, ZNF280C, ZNF296, ZNF366, ZNF367, ZNF519, ZNF530, ZNF592, ZNF681, ZNF714, ZNF724, ZNF789, ZNF85, ZNF850, ZNF92, ZNRD2, ZNRF1, ZSWIM9, ZW10, ZWILCH, ZWINT, ZYG11A

Column: 41467_2026_76814_MOESM3_ESM.xlsx-A-PTB_scRNA_seq_signature_gen-Unnamed_9
Genes (431): ABCA1, ABCC1, ABCC4, ABHD17B, ACER3, ACKR2, ACOT11, ACSL4, ADAM12, ADAMTS7, ADCYAP1, ADGRE2, ADGRL1, ADRB2, AFF2, AGAP1, AGPS, AHNAK, AHR, AKAP5, ALAS1, ALOX5, ALOX5AP, ALS2, AMHR2, ANKRD27, ANKRD44, ANKRD9, ANTXR2, ANXA1, AP1S3, APOBR, AQP10, AREG, ARHGAP15, ARHGAP18, ARHGAP25, ARHGAP6, ARHGDIB, ARHGEF40, ARHGEF6, ARMC5, ASIC3, ASIC4, ATG16L2, ATP2A3, ATP6V0A2, ATP8B4, BACE2, BACH1, BEGAIN, BET1L, BHLHE40, BMP2K, BNC2, BST2, BTK, C17orf107, C21orf91, CACNA1I, CADPS, CALB2, CAMK1, CAPG, CAPNS2, CASQ1, CAVIN2, CBFA2T3, CCNI, CD200R1, CD22, CD33, CD37, CD44, CD63, CD69, CD82, CD84, CD9, CDK15, CELF2, CERS4, CHD7, CIRBP, CKLF, CLEC12B, CLK1, CLNK, CLU, CMA1, CMPK2, CNRIP1, CNST, COL18A1, COL9A1, COL9A2, CPA3, CRBN, CRLF2, CSF1, CSF2RB, CST7, CTNNBL1, CTSD, CTSG, CTTNBP2, CYP4F22, DACH1, DDIT4, DENND11, DENND4C, DHRS9, DIP2C, DOCK11, DOCK5, DRD2, DUSP10, EDARADD, EFHC2, ELOVL7, EMID1, EMILIN2, ENO2, ENPP3, ENTHD1, EPB41L1, ESYT1, EVPL, EXTL3, FAR2, FCER1A, FCER1G, FER, FHL3, FHOD1, FMNL3, FOSB, FOSL2, FOXP1, FSIP1, FXYD5, GAB3, GALC, GALNT3, GATA1, GATA2, GCNT4, GCSAML, GFI1, GFRA3, GLUL, GMPR, GNA15, GNPTAB, GPAT3, GPR141, GPR34, GPR35, GPR65, GPR85, GRAP2, GRK2, HCRTR1, HDAC4, HDC, HERC3, HLTF, HNRNPA2B1, HOXB2, HOXB4, HPGD, HPGDS, HRH4, HS3ST1, HS6ST1, ID2, IDS, IFITM10, IL18R1, IL33R, IL4R, IL5RA, IL9R, INKA1, INTS6L, IRS2, ITGA2B, ITGA4, ITGA9, ITGAM, ITGAX, ITGB3, JAKMIP2, JPH4, KCNH2, KCTD15, KIAA1549, KIF13B, KIT, KLHDC7B, KLHL6, KLRG1, KRT1, LAIR1, LAPTM4A, LAPTM5, LAT, LAT2, LAX1, LCN10, LENG8, LEO1, LGALS12, LIF, LMNA, LMO4, LPCAT2, LRP4, LTC4S, LYL1, LYST, MAB21L1, MAML3, MAOB, MAPK12, MAPRE3, MAS1L, MAT2A, MATK, MBOAT7, MCTP1, MCTP2, MEIS2, MELTF, METRNL, MFSD2B, MFSD6L, MITF, MLLT1, MLPH, MPIG6B, MROH7, MS4A2, MS4A3, MSRA, MT-ND1, MT-ND3, MTCL1, MYB, MYO15B, NBAS, NBEAL2, NDEL1, NDFIP2, NDST2, NEK6, NELL1, NFE2, NFE2L3, NFKBIZ, NHSL3, NIBAN2, NMT2, NR4A3, NRCAM, NSG1, NSMCE1, NT5DC2, NT5M, NTNG2, NTRK1, OR11A1, OR2G3, OR8G5, OSBPL8, P2RX1, P2RX6, P2RY14, PADI2, PAQR5, PARP4, PARVG, PBX1, PDE7B, PGBD5, PIK3C2B, PIK3R6, PLAT, PLCB2, PLCL1, PLEKHF2, PLEKHG4, PLIN2, PNMT, PPM1H, PRAG1, PRELID2, PRG2, PRKCA, PRKCB, PRKG2, PRMT2IP, PROCA1, PROCR, PROM1, PROX2, PRSS12, PTGDR2, PTGER3, PTGS1, PTPN6, PTPN7, RAB27B, RAB37, RAB44, RAC2, RAP1GAP2, RAPGEF2, RASAL1, RASGRP4, RASSF1, RASSF5, RD3, RENBP, REPS1, RET, RGS1, RGS13, RGS17, RGS2, RHBDD2, RHEX, RHOBTB3, RHOH, RIN3, RNF130, RNF144A, RSAD2, RYR3, S100A4, SACK1F, SAMSN1, SCIN, SEMA7A, SH2B3, SIGLEC6, SIGLEC8, SLC11A2, SLC18A2, SLC24A3, SLC26A2, SLC2A3, SLC38A11, SLC39A11, SLC44A1, SLC45A3, SLC4A2, SLC4A8, SLC8A3, SMAD7, SMYD3, SNX29, SOCS1, SOX13, SPDYE4, SPECC1, SPTB, SRGN, ST3GAL3, ST3GAL4, ST8SIA1, ST8SIA6, STAP1, STX3, STXBP5, STXBP6, SUSD1, SWAP70, SYCP2L, SYTL2, SYTL3, TAL1, TBC1D9B, TDRD3, TEC, TESC, TESPA1, TIAM1, TLDC2, TMC8, TMEM154, TMEM220, TMEM255B, TMEM266, TMEM273, TMEM44, TNIK, TPSD1, TPSG1, TPST2, TRAF3IP3, TRAF5, TRERF1, TRIO, TSC22D3, TSEN54, TSPAN32, TTC39B, TTC7B, TTI1, TTLL9, TTYH2, TXNIP, UBA7, UBXN10, UNC13D, VAT1, VAV3, VIM, VWA5A, VWA5B1, WDFY2, WSCD2, ZBTB32, ZEB2, ZFP36, ZNF439, ZNF462, ZNF618, ZNF704, ZNRF1

Column: 41467_2026_76814_MOESM3_ESM.xlsx-A-PTB_scRNA_seq_signature_gen-Unnamed_10
Genes (789): A3GALT2, ABHD6, ABL1, ACAA1, ACER3, ACSL5, ACSS2, ACTB, ACTG1, ACTN1, ACTR3, ADA2, ADAM15, ADAM19, ADAM28, ADAM8, ADAP2, ADCY7, ADGRB1, ADGRG6, ADORA2B, ADRB3, AGPAT1, AHNAK, AHR, AIF1, AIFM3, AIM2, AKAP6, AKNA, ALOX15, ANKDD1A, ANKRD24, ANKRD44, ANPEP, ANXA6, AOAH, AP1G2, AP1S2, AP1S3, AP3D1, AP3M2, APAF1, APBA1, APBB1IP, APOBR, APOL1, APOL2, APOL3, ARF5, ARF6, ARHGAP11B, ARHGAP22, ARHGAP30, ARHGAP31, ARHGAP4, ARHGAP45, ARHGAP5, ARHGDIB, ARHGEF6, ARPC1B, ARPC2, ARPC3, ARPC4, ARPIN, ARRB1, ASAP1, ASB2, ASPHD2, ASTL, ATG3, ATP2B1, ATP5F1E, ATP6V0A2, ATP6V0E1, AUTS2, AXL, BACH1, BASP1, BATF3, BCL11A, BCL2A1, BCL2L11, BCL6, BICD2, BID, BIK, BIN1, BIRC3, BLOC1S6, BMERB1, BRI3BP, BTAF1, BTBD19, BTLA, BTN2A2, C10orf105, C19orf38, C1orf162, C1orf21, C1orf54, C9orf72, CADM1, CAMK1D, CAMK2D, CAMTA2, CAP1, CAPZB, CARD11, CASS4, CBFA2T3, CBFB, CBL, CBX6, CCDC126, CCDC6, CCDC88A, CCDC88B, CCND1, CCNG2, CCR6, CCSER1, CD226, CD37, CD4, CD48, CD74, CD80, CD83, CD93, CDC42SE2, CDH2, CDK2AP1, CDKN2C, CEACAM3, CEP128, CEP131, CFL1, CFLAR, CHD9, CIART, CIB2, CIITA, CKLF, CKS2, CLASP2, CLCN4, CLDN15, CLEC12A, CLEC1A, CLEC2B, CLEC4C, CLEC7A, CLEC9A, CLIC2, CLNK, CMIP, CNDP2, CNN2, CNPPD1, CNR2, CNTLN, CORO1A, CORO7, COTL1, COX7C, COXFA4L3, CPNE3, CPVL, CRIP1, CRIP3, CSF2RA, CSK, CSRP1, CST3, CST7, CTSZ, CXCL16, CXCL9, CXCR3, CYB5R3, CYLD, CYP2E1, CYP2S1, CYTH4, CYYR1, DAPP1, DAXX, DBN1, DBNL, DCLRE1C, DCP2, DCTPP1, DCUN1D1, DEGS1, DENND1B, DGAT2, DIAPH1, DIMT1, DIPK2A, DISC1, DLGAP4, DMD, DNASE1L3, DOCK10, DOCK2, DOCK5, DOP1A, DPP4, DPYSL2, DSCAML1, DSE, DUSP18, DUSP2, DUSP4, DYSF, EBF4, ECE1, EDEM1, EEF1B2, EFHD2, EGLN3, EGR3, EHBP1L1, EIF3L, ELOVL5, ENOX1, ENPP1, ENSA, ENTPD1, ERICH5, ETV6, EVI2A, EVI2B, EXOC6, FAM131B, FAM149A, FAM221A, FAM53C, FAM89B, FAR1, FARP2, FBXO17, FBXO27, FBXO41, FCHO1, FCHSD2, FCRL6, FERMT3, FGD2, FGD6, FGL2, FGR, FKBP1B, FLOT2, FLT3, FLVCR1, FMNL1, FMNL2, FNBP1, FNIP2, FOXN2, FRY, FUCA1, FUT7, FZD3, G3BP2, GALNT7, GAS2L3, GCA, GCLC, GCSAM, GDF7, GDI2, GDPD5, GFRA2, GLIPR1, GMIP, GNA15, GNAI2, GNAO1, GNAZ, GNB2, GNB4, GOT1L1, GPAT3, GPAT4, GPER1, GPR132, GPR137B, GPR141, GPR157, GPR171, GPR31, GPR33, GPRIN3, GPT2, GRAMD4, GRIN3B, GRK3, GRN, GSN, GSTK1, GSTP1, HACD2, HAVCR2, HCK, HCLS1, HDAC9, HIGD2A, HMOX1, HNRNPA3, HNRNPLL, HOXA9, HPS1, HPS5, HS3ST1, HS3ST3B1, HSH2D, HSPA1A, HSPA1B, HSPA8, HSPH1, HTT, ICAM3, ID2, IDH3A, IDO1, IDO2, IER5, IFI16, IGFLR1, IKZF1, IL12B, IL16, IL21R, INF2, INPP4B, INPP5D, INPP5F, IQCE, IQSEC1, IRAK2, IRF5, IRF8, ITGA4, ITGAL, ITGAX, ITGB2, ITGB7, ITPRIPL1, ITSN2, IVNS1ABP, JAK2, JAKMIP2, KAT2B, KBTBD8, KCNK13, KCNK6, KCNMB1, KCTD12, KDM1B, KDM2A, KDM2B, KDM7A, KIAA0930, KIAA1958, KIF16B, KIFC2, KLF4, KLHL22, KLHL5, LACC1, LAMTOR1, LAP3, LASP1, LCOR, LCP1, LDLRAD3, LDLRAD4, LFNG, LGALS2, LGALS9, LIMD2, LITAF, LMNA, LMNB1, LONRF1, LPAR5, LPCAT2, LPGAT1, LPP, LRBA, LRRCC1, LRRK1, LSM6, LSP1, LY75, LY86, LYZ, M6PR, MAN2B1, MAP2K6, MAP3K11, MAP3K14, MAP3K21, MAP3K4, MAP4, MAP4K1, MAPK9, MARCKSL1, MBD2, MBP, MCL1, MCM5, MCOLN2, MED12L, MED25, MEF2A, METRNL, MGAM2, MICAL1, MIF4GD, MIS18BP1, MMP25, MPEG1, MRTFA, MSRB1, MTCL2, MTERF2, MTMR1, MTMR10, MTMR14, MTPN, MYCL, MYD88, MYEF2, MYL6, MYO18A, MYO1F, MYO1G, MYO7B, MYO9B, N4BP2, NAA40, NAAA, NAALADL1, NABP1, NAGA, NAGS, NALCN, NAV1, NBEAL2, NCALD, NCAM1, NCKAP1L, NCKAP5, NCKAP5L, NDRG2, NDUFB5, NDUFS4, NEDD9, NEGR1, NET1, NFATC2, NFKBID, NIBAN1, NLRC5, NLRP3, NME2, NMT1, NOD2, NOTCH2, NSMAF, NT5DC3, NUBPL, NUDT17, NUP210, NUP62, NYAP2, OFD1, OGFRL1, OSBPL3, OTUB1, OTULINL, OXSR1, P2RY10, P2RY14, P2RY6, PABPN1L, PACS1, PACS2, PACSIN2, PADI2, PAK1, PAK3, PALD1, PAQR8, PARM1, PARVG, PBX2, PCNX2, PDE4B, PFKFB3, PFN1, PGLS, PICALM, PIGZ, PIK3CB, PIK3CG, PIK3R5, PIKFYVE, PITPNA, PITPNM1, PKIB, PKP2, PLCB2, PLCD1, PLCG2, PLEK, PLEKHA2, PLEKHB2, PLEKHG4B, PLEKHM3, PLEKHO1, PLEKHO2, PNMA1, PPM1H, PPM1J, PPM1M, PPP1R3G, PPP1R9B, PPP6R1, PPT1, PPY, PRCP, PREX1, PRKAR1A, PRKAR2B, PRKD3, PROC, PRR14L, PSMB9, PSME1, PSTPIP1, PTBP3, PTDSS1, PTGES2, PTK2, PTPN2, PTPN22, PTPN6, PTPN7, PTPRE, PTPRJ, PTTG1IP, PXN, PYCARD, QPCT, QTGAL, RAB11FIP1, RAB11FIP4, RAB15, RAB29, RAB30, RAB32, RAB33A, RAB7A, RAB7B, RAB8B, RAMP1, RAP1A, RASSF2, RAVER2, RBPJ, RCBTB1, REC8, RELT, REPIN1, RFPL4A, RFPL4AL1, RFTN1, RFX5, RFXAP, RGCC, RGL2, RGS10, RGS12, RGS18, RHEX, RHOF, RHOG, RHPN1, RIN3, RIPOR1, RIPOR2, RMI1, RMI2, RNASET2, RNF166, RNH1, ROBO1, ROGDI, RUBCNL, RUFY3, RUNX3, S100A10, S100B, SAMHD1, SCARB1, SCARF1, SCML1, SDHA, SELPLG, SEMA4A, SEMA7A, SEPTIN3, SEPTIN6, SERPINB1, SERPINB6, SERPINB9, SERPINF1, SERPINF2, SERTAD3, SFT2D2, SH2B3, SH3BP1, SH3BP4, SH3RF2, SH3TC1, SHTN1, SIGLEC10, SIPA1, SIRAL2, SLAMF7, SLAMF8, SLC12A3, SLC12A7, SLC12A9, SLC1A5, SLC22A23, SLC24A4, SLC25A25, SLC25A29, SLC25A45, SLC30A4, SLC35E4, SLC46A3, SLC4A3, SLC66A1, SLC6A6, SLC8A1, SLC8B1, SLC9A7, SLC9A9, SLCO5A1, SMCO4, SMO, SMPD3, SNAP23, SNRNP25, SNX20, SNX22, SNX3, SNX8, SOX12, SPECC1, SPI1, SPIDR, SPINT2, SPN, SPNS1, SPNS3, SPOPL, SRC, SRGN, SRP19, ST14, ST18, ST3GAL2, ST3GAL5, ST8SIA4, STARD8, STIM2, STK32C, STX3, SUB1, SULF2, SUSD3, SUSD6, SYK, SYMPK, SYNE3, SYNGR2, TACSTD2, TAGLN2, TAP1, TAP2, TAPBP, TBC1D22A, TET2, TGFBI, THBD, TICAM1, TIFAB, TLR1, TLR10, TLR6, TM6SF1, TMEM132E, TMEM14A, TMEM229B, TMEM260, TMEM273, TMEM50B, TMEM9B, TMSB10, TMSB4X, TOX, TPMT, TPP1, TRABD, TRABD2A, TRAF1, TRAK1, TREML2, TRERF1, TRIM22, TRIO, TRMT6, TRPS1, TRPV2, TSPAN2, TSPAN33, TSPOAP1, TTF2, TTYH2, TVP23A, TWF2, TYK2, TYMP, UBA52, UBASH3B, UBL7, UCP2, UNC119, UPK3A, URAD, USP1, UVRAG, VAC14, VASH1, VASP, VAV3, VCPIP1, VDR, VHL, VIM, VMO1, VOPP1, VRK2, VSIR, WAS, WDFY4, WDR41, WDR77, WDR81, XCR1, YEATS2, YIF1B, ZBTB46, ZDHHC17, ZDHHC18, ZMIZ1, ZMYND15, ZNF124, ZNF296, ZNF362, ZNF366, ZNF385A, ZNF467, ZNF516, ZNF627, ZNF641, ZNF662, ZNF707, ZNF710, ZNF711, ZYX
